Source: Rummagene, which extracts columns of genes from supplementary tables. Genes are given as human symbols even where the study used another organism, and not in the table's order.

Genes (276): RUNX1, MAP3K6, SMG1, KSR2, IRF5, SERPINE1, EWSR1, MAGEA2, STK32C, ITGB4, ALOX15B, HDAC1, BLVRA, FOXO3, SOX2, PIM1, MAP3K7, NANOG, ING2, NEK6, DEK, TGFB1I1, SIRT6, TRPM8, KCNJ12, SMARCB1, TFAP4, PSMD14, MAP2K3, SREBF1, PRKCD, KL, TPR, ATM, CDKN1B, RBX1, HEPACAM, LEO1, NTN4, ACLY, FBXO31, SLC13A3, TACC3, PML, CPEB1, MAGOH, ETS1, PROX1, PATZ1, TNFSF13, SIX1, PIAS4, MAP4K1, AKT1, BRAF, CXCL8, LGALS3, NDRG1, PEBP1, VENTX, STK40, SOCS1, ASF1A, MAP2K2, PCGF2, CBX7, ID1, IFNG, SP1, SNAI1, PEX19, IL1A, BLK, SELENOH, PTTG1, SPOP, PRMT6, MDH1, ETS2, DHX9, PDCD10, HIVEP1, USP1, ADCK5, TP63, CDKN2AIP, NOTCH3, MAGOHB, EPHA3, SFN, P3H1, GAPDH, BAG3, DPY30, IRF7, MYLK, ATF7IP, IGFBP6, MAD2L1, CEBPB, LATS1, OTX2, CDK1, CDK2AP1, MYC, NADK, IRF3, SENP1, RUVBL2, UBTD1, ITPK1, ITPKB, PDPK1, PMVK, SOD1, KDM4A, MAST1, TERF2, GLB1, SENP7, G6PD, GKN1, TRIM28, CENPA, TMSB4X, CDK6, AR, SLC16A7, BHLHE40, ABI3, NEK4, CDKN1C, CCN1, NOX4, TLR3, BRCA1, CSNK1A1, PIK3R5, BCL6, KDM5B, MAP2K6, DGCR8, WRN, CDK18, ZFP36, NEK1, PSMB5, TFDP1, E2F1, MAP2K7, POT1, EZH2, PRPF19, DUSP3, HDAC4, AAK1, NR2E1, EHF, TXNIP, AGT, CKB, IGFBP1, CSNK2A1, CDKN2A, FXR1, FOXM1, SMURF2, RAF1, MAP2K1, HK3, TOP1, ITSN2, DUSP16, ERRFI1, MAPKAPK5, SIK1, SRC, PIK3C2A, AURKA, CTNNAL1, GATA4, ING1, SIRT1, PKM, CCND1, HMGB1, CAVIN1, BTG3, BMI1, CAV1, RB1, SYK, TBX2, NFE2L2, GNG11, MOB3A, MAPK12, PAK4, SIN3B, MCRS1, DHCR24, SENP2, LIMK1, LIMA1, STAT5B, VEGFA, CDK4, SGK1, ARPC1B, CBX8, CDKN2B, TERT, SOX5, MORC3, ENDOG, CDKN1A, RPS6KA6, TXN, PPM1D, RNASEL, WT1, SPIN1, MECP2, IGFBP5, NINJ1, PLA2R1, AKR1B1, PDZD2, PDIK1L, HRAS, TYK2, RSL1D1, DLX2, GRK6, CHEK1, ID4, WNT16, MVK, TNFSF15, PBRM1, PNPT1, AXL, MCL1, RAD21, BRD7, ZNF148, HSPB2, PPM1B, HJURP, NUAK1, XAF1, MMP9, WNT2, TP53, SRSF1, ZMAT3, DDB2, CXCL1, SORBS2, MAPK14, YAP1, MXD4, FASTK, HSPA5, ASPH, MATK, POU5F1, CIP2A, IGFBP3, RBP2, YPEL3, SUPT5H, SMARCA4, WWP1, PRKCH, FOS
Column: 12920_2025_2205_MOESM1_ESM.xlsx-CellAge_Senescence_Genes-Unnamed_1

Genes (104): LILRB4, SH3BGRL3, SCO2, PDGFC, ARHGAP4, ITGAL, RALY, GNB2, ZYX, GP1BB, COTL1, RHOG, EHBP1L1, RNF19B, LIMD2, GAA, PLEKHO1, MAN2B1, YIPF5, CEP192, PKN1, LSP1, LILRA6, FXYD5, KLF13, UCP2, PTPN6, NBEAL2, CSF3R, LCN2, PDLIM2, ITGA5, ZFP36L2, MAP7D1, MAP1S, SMARCD3, PRKCD, NCF1, TMEM50B, C3AR1, NRGN, FLNA, CEBPA, H1-10, HSPA13, TRIP4, AKT1, SPI1, IRF7, BAG6, JUNB, RESF1, NUCB1, MGAT1, NFKBIA, FES, RBM42, ATP5F1D, PLD3, PARP8, UBA1, CTSD, GMFB, SLC75A1, BTG2, TMEM176A, GNAI2, STAB1, P4HB, TYK2, TLE5, HGS, SLC2A6, CST3, VASP, DGKZ, EVL, PNPLA6, GRINA, PPWD1, TLN1, CFP, PPP1R15A, GPSM3, TCIRG1, STXBP2, ZFP36, YWHAE, HK3, TPM4, EFHD2, ARHGEF1, TLR1, PRKACB, PFN1, MS4A4A, FMNL1, ALDH1A1, PLEC, CD37, TRIM28, ABHD17A, RHOB, TYMP
Column: 12920_2025_2205_MOESM2_ESM.xlsx-GSE56815_subtype_limma_diff-Table_S3_Differentially_expressed_genes_between_two_cellular_senescence-related_molecualr_cluster_in_GSE56815_dataset

Genes (2394): IFT140, EIF4A3, ODF1, CYRIA, TUBA3D, SLCO4A1, ASXL2, CACNB1, CHCHD2, DYRK3, INTS8, PRDM4, NAPG, ALS2CL, ACP1, P2RY13, TPP2, PPM1D, CFAP20, CWC25, ADCY7, AKT1, OSGIN2, TSR3, MTCL1, HAL, FBXO34, PKP4, RNF5, FLT3LG, CCT3, MYOZ3, ZNF778, DAPK2, PIERCE1, EXOC1, H1-2, REM1, ZNF654, PAK1IP1, NBPF1, MAX, SF3A3, H2AC7, H4C5, HNRNPF, PC, INPP5A, PHEX, ME3, MOS, SLC75A1, CCL14, E2F1, TNFRSF10B, C3orf18, GNMT, IL17RA, EGR1, SOX21, SNX13, MLH3, GLT8D1, RAB40B, CATSPERG, B2M, SLC25A44, ATG9A, LGALS3, ZNF225, TMBIM6, SPAG11B, ADAM8, MSRB1, PYGL, CYP4F8, KLHDC2, RPS27L, APOE, THAP4, TSG101, MED4, SLC25A3, P4HA2, GNAO1, IBA57, ZNF107, HSPB6, ZBTB7C, RDH5, SLC31A1, MYH7B, F7, NUP210, RPS10, RCAN2, DSPP, ILRUN, LETMD1, ADIPOR2, GNG5, ZNF155, EI24, HIP1, ACAD10, TWF2, TSNAX, TMED1, NXPH3, THAP12, DUX4, LARP4B, ASMT, NFE2L1, SLC48A1, ITGA6, UTP20, RBM5, CST5, RABEPK, TMEM14B, NDUFS6, CNOT7, R3HDM2, FRAT2, CDY2B, SEMA3E, SLC14A2, NPR2, AGPAT3, DCTD, KHDRBS2, RALA, ATP5F1E, PTPRA, ACTN1, SYNE1, RHOQ, SPDL1, APOM, EMC3, BRS3, MSR1, ZDHHC11, ANKRD27, ATP5PB, LASP1, PLCH2, H4C12, SPATA2L, QPCT, NHP2, GABRE, TRHR, PIK3CG, COASY, ACKR2, ADNP2, NOS1AP, PPARA, TXLNG, DKKL1, PKN1, CCT7, PAN2, SMN1, CDC5L, ZNHIT3, SSX7, NBEAL1, BTG2, RPS9, GPR42, NAP1L4, SLC1A4, NR4A2, DALRD3, FLNA, C1orf56, FABP5, MNT, CYSLTR1, CD33, RGS19, COQ6, SCN10A, AMBN, SLC16A7, TUBGCP5, YIF1B, TARBP1, CEACAM8, H4C1, MAP4K4, UBQLN2, ORAI2, IDH3A, PIP, TSPAN32, ARL4C, EIF2B2, PGRMC2, MORN1, NARS1, CLK4, CCNE1, CNP, MUC5AC, SNCG, ACSL4, VCAM1, CLCN4, SLC12A6, TMEM212, PLG, PHKA2, PDE1C, SPP2, DR1, ANXA11, TP53, FAM168A, SETSIP, CACNA2D3, NXPH4, MAP3K1, IRF8, SIRPB1, WDR6, PMAIP1, TRA, ARHGAP26, MCRS1, IRAK4, FLRT2, TESMIN, SEC22B, POMGNT1, TSSK2, RNF141, ZNF202, AADAC, REPS1, CFI, POLR2E, TSSC4, TRIM39-RPP21, RASA3, ZFPM2, DARS2, ANXA6, SULT1B1, PRELID3B, KRT6A, MAP3K3, GLRA3, RAPGEF5, POLR2H, RRP7A, ARHGAP44, SCGB1A1, CTC1, RPE, PDGFA, FAM86B2, ORM1, SSR2, DAXX, FFAR2, ITK, TAF15, PAQR4, KLC2, ABCA2, TSPY10, CDK5RAP3, CBLL1, GSTK1, MUC16, HAX1, ARID1A, CDH16, AKR1C2, RAE1, SGMS1, RNLS, PTCD1, MICAL2, GPR153, ADRB2, PIAS2, TMSB4X, CHRNA6, SLCO4C1, USO1, CRADD, RHOF, ARHGEF6, POLR2F, RIMBP2, HSD11B1, PCDH17, SETBP1, RPAP1, LMO1, LPIN1, LHPP, OR7C1, ZFP36, ZNF185, PPP2R5D, IRS1, MINDY1, TMEM243, ESPN, RCOR1, PTMS, ARL8B, PPP3CA, H4C14, PUM3, SOCS7, SYNPO2L, KIF3B, KLF15, SLC16A2, COQ7, PAOX, ATAT1, RREB1, S100A12, APPL1, NDRG1, NPHP4, PRDX1, GPHRA, PLEKHO1, CD1C, ABCC2, INSL5, RAP2B, MARCKS, MCUB, SLC9A5, EXOSC2, GPR4, RALYL, DMP1, UBXN2B, TPST2, CAPN9, LONRF1, ZNF208, ARMCX4, VENTX, TSPAN2, RPN2, RPP38, AGO4, TPX2, ETV5, NR2E1, TDRD3, PDPN, CTNNB1, LBP, MAGEC3, TMEM223, SLC18A1, MLX, CFAP298, MST1, EIF3H, GRAMD1C, MAML1, CSHL1, BCKDHB, DDX3Y, ERGIC2, ZNF268, C16orf95, PTPN6, NACA2, ZC3H11A, GJA3, IDO1, ZIC1, FNDC11, CDON, H4C9, HIPK2, ANKHD1-EIF4EBP3, NFYC, MICU2, CD320, NEK3, CPM, DAZAP1, RAB8B, BCOR, RPL3L, DEF6, PFAS, EVA1B, ELOC, UBP1, USP48, PTK2B, CD99, PAX5, LARP1, CHD2, GRIP1, PIGQ, SIX5, MRPL41, FASLG, E2F6, SAE1, MAP3K14, MC2R, KARS1, CRIPTO, SCML1, TRADD, BCS1L, ANP32E, POLDIP2, TRPA1, RUFY3, RARS1, KDM1A, EFHC1, GAB2, CYP2B6, MAP1S, PSMD3, EPAS1, NELFA, AKR7A2, TSC22D3, COG4, JUNB, CTAGE4, FFAR3, METTL8, PSMC5, SF3B1, BTBD2, RGL3, PLTP, ZNF281, TSPY3, NCAN, SIDT2, MLYCD, KLF7, IPCEF1, PRDM14, CSRP2, TRAF3IP2, ABL1, MEP1A, LTF, CLSTN3, CIAO3, KCNJ8, BABAM2, S100A13, PDCD10, MID1IP1, SLC12A5, RPSA, SEMA5A, DUSP3, LUC7L, H4C15, ANAPC1, DMD, COX7B, FCGR2A, NKX6-1, CYTH3, CCR7, MIEF1, NDUFB5, ZNF764, PANK4, HAS2, CD53, PLEKHO2, NPEPPS, ZNF32, TNFSF18, FKBP4, FST, RAMP1, GATAD2A, DPP6, GLA, NCAPH, GDI2, DNMBP, ASNS, NCOA1, CYSLTR2, PFDN5, KMT2A, IGBP1, ANKLE2, MYH14, CIDEA, PARP2, ABCD4, INO80B, C11orf21, PPIH, NUP93, COPS3, KCNE1, EEF2, NT5DC3, EIF2D, DTX2, USP25, ZNF236, ADAM17, TK2, CTRB1, KCNQ2, DPEP2, USP7, SLC10A1, BMP4, MAGEB4, ACTN3, SAMD14, CHST10, KCNF1, PPP6R3, EIF3B, SLC6A13, PSAP, SRSF2, BCAN, ADCY10, YBX2, NDUFAF4, TFPI2, AOAH, AMBRA1, TM4SF1, SPSB1, TBP, QSOX1, GRIA3, CARHSP1, COL1A1, F5, FNBP4, TMEM258, NELFE, DDX21, SPTA1, POU3F1, CHRNA2, PADI4, GYPB, TARDBP, NIP7, AGPAT2, IDS, MXD3, TOB2, KCNA4, ITGAX, UBA1, TMEM140, DUSP7, TSKU, MAGEA3, ARFGAP3, NDUFS2, TRPV4, SLC29A3, BOLA1, TAF1, SCEL, PSMD2, WNK1, TEF, SLC4A3, SFSWAP, ZNF7, CX3CR1, SLC44A1, TET3, WSB2, ZNF358, PRMT5, APH1A, AHDC1, DBH, NCBP2, MILR1, VPS9D1, NR1H3, RAP1A, UGT2A1, GRIN2B, DHTKD1, RPSA2, RAD23B, ZNF652, CD86, ZNF783, CPB1, PPP1CB, CD244, SWAP70, MAN2B2, ONECUT2, TRIM44, PSMC1, ZNF492, MAGEC1, R3HCC1L, SEMA6A, EFEMP2, BANP, USP8, RTCB, ACTL6A, SLC22A11, CNR1, CYP3A43, DDX47, TNR, CEACAM7, ARSF, TFDP2, GMFG, ZSCAN32, HNRNPA1L2, ROCK1, SLC6A12, ZC3H7B, HOXD13, CLEC7A, GP2, COMMD3, LLGL2, TEX12, ZFTRAF1, PLVAP, BEST2, ZMIZ1, SLC25A5, PTGIR, DNAI1, PGK1, VDAC2, SAP130, CPNE1, JADE1, FOXD4L1, SHARPIN, TSPAN5, SINHCAF, GINS3, N4BP3, SMPD3, OAZ3, RAB2A, INHBA, TEX11, UBE2D3, ZFP36L1, FOXL1, CTAGE15, SPATA6L, TMEM260, CCND1, TSPY8, LRRC23, GPR27, GPRC5B, XPOT, ETV7, GCFC2, FADS2, RPL18, ATP2B4, RHBDF2, NOTCH3, GPHRB, MMP8, FBXL14, DVL2, NKX2-1, FADS1, PRKG1, UTF1, GPN3, AK5, SPINT1, KRT75, ZNF211, LHX2, TAS2R14, ITPR1, NFKBIA, CD40LG, WDR5B, PAF1, SHMT1, HAPLN2, SLC2A8, LDB3, EFCC1, CHRDL1, ZFR2, OPA3, PI4KB, H4C13, FOXN1, MYL7, CNNM4, TM6SF2, APCS, KCNMA1, HK3, HTR1E, HSPB1, KLHL3, CCR1, FANCG, HES1, CDC34, SERPINB4, TSPAN6, FOLR3, KEL, RPS27A, SKAP2, ACTR3, RHOA, YY1, GINS1, KDM4B, MYL11, FBXO38, FOXD3, KAT6B, TAF1D, PLK3, ADAM7, STK4, GZMB, SULT2B1, LY9, TUBA3C, INPP5E, AGAP5, RPL35A, RPL41, PIH1D1, TNNI3K, STYXL1, FOXO1, TAPT1, ROS1, ENTREP2, PAPSS1, SMARCA4, HIF1AN, TMEM87A, CASP10, IMP3, RPS6, TNF, ADGRF5, CCDC170, RANBP17, DIS3, ABCA7, ZFAND3, LRRK1, C1RL, KCNV1, PLA2G1B, ZNRD2, BTN2A1, LUC7L3, CLUH, F2, HDHD3, RABGAP1, ITPRID2, PDE4B, FAM110B, KANSL2, IK, KCNC2, RALGPS1, BRME1, S100A10, SLC2A3, PPP1R12A, TMEM115, RNF2, ACAA2, HMGCL, CMPK1, KRTAP1-3, FIRRM, ARHGAP22, CKAP4, BTBD7, RPP21, GCA, ITCH, DPAGT1, EIF3F, GFRA2, PSMB4, ESR1, UGT2A2, NELFB, UBQLN4, KRAS, ARPC3, IVNS1ABP, MSL3, CREBBP, TMEM187, FEZ1, PRKCZ, RAB32, SLC9D1, PDCD1, PGGT1B, TLX1, MDH1, BGLAP, PTPN14, PIK3R4, RIF1, XPO7, BOP1, LST1, SPOCK3, MAGEB3, KIFAP3, DRAM1, NUP88, WASL, TNRC6B, RBBP5, LGALS13, CP, DOLPP1, ZBTB25, VCL, RAB20, CAMTA1, ELMO2, MTMR2, APOO, TRPM8, LRRC49, SLC22A17, RAC1, C2CD5, ZNF157, S100A11, DUS4L, FADS3, SURF2, DDN, VPS72, HPD, ZNF175, KIR3DS1, H4C2, SIPA1L3, LAIR1, LRRC19, RHO, TUBA8, SPATA1, TGOLN2, XDH, KDM4A, SNRPG, ATP2C1, VHL, GRINA, STXBP5L, TBL1Y, LAMP5, CCIN, FOXB1, PIAS4, MAZ, RGS11, BTNL3, LRIG2, CNTRL, IL1RAPL2, CD1B, ARHGEF10, CD44, FOXN2, ERC2, ANAPC5, PALM, AMH, GPR39, PHLDA2, MARK2, LMO3, HBP1, SLC38A7, FOXG1, PDLIM7, CHEK2, MPI, FAM216A, IFNA7, GSN, COA3, JAKMIP2, PLEKHA2, NDUFC1, SUPT7L, JUND, GLRX3, KPTN, AKT3, MCL1, CEP104, BBX, BSG, WAC, NIBAN1, ATP6V0E1, TENT4A, EIF2S2, POLR1F, CACNA1A, RPL13A, FLRT3, UBE2E3, KAT7, PCOLCE2, TULP2, POFUT1, NCKAP1L, PFKL, SLC30A3, RNF113A, FGF2, B3GALT5, SRSF8, WIPF2, P4HB, TBK1, POLR1C, SDHAF1, NDUFA8, LCN2, FBXO22, DCP1A, ZRSR2, GPR143, PAXBP1, ZNF771, POR, SLITRK5, VRTN, WDR1, HIC2, FAM111A, SNRPE, NFKB2, PRELID3A, CERS1, RAD54L, SLC39A8, RCAN1, SPATA6, SERPINF1, PGAP1, ZNF573, MME, ABHD14A-ACY1, ZNF595, CYP4F2, CCN4, C1orf105, CDKN2D, PYGM, ROBO1, ASCL2, EXOC3, SLC7A11, URGCP, DYNC1LI1, APOC1, GALNT2, GNRHR, HOXB8, ADAM9, GSAP, SSX5, POP4, TXN2, GPR52, SLC25A15, CHGA, PCDH9, TM7SF3, PAFAH2, MUC1, ASPN, BBS9, CDC42EP3, POLR2M, SH3GLB2, KRT16, GLT8D2, MOGS, ZSCAN2, AP3M2, PPP1R15A, GNL1, ESS2, RANGAP1, GRK6, COG2, GNG10, HBD, KLK3, BEST1, UBE2G2, PPWD1, PGS1, ANKMY1, VPS52, TACC1, PRPSAP2, SCD5, TXNL4A, RWDD2B, TIMM10B, PPP4R1, BUD23, ZNF264, GPATCH2, FOSB, NDST4, CTAGE9, TMCC2, HNRNPDL, BHLHE40, DRC11, IDE, DSG3, APLP2, STMN4, ACO2, GAS7, AIM2, CDK10, TMEM242, RDH14, NXN, GAMT, WFDC2, SCNM1, PAGE4, RLF, COL19A1, MEX3D, DHX15, CTSK, POLH, SRP19, PUS7L, CZIB, HNRNPA1, ANKH, KAT6A, TBCA, CTSC, SLC4A2, STRN, ADISSP, PSMA7, HP, SLURP1, CREB5, SPTBN4, PDCD6IP, B3GALT1, VDR, ADCY8, C10orf88, MOCS3, WIPF1, TIMCC, MPHOSPH10, MANBA, CCL11, UBE3C, PRELP, CALM2, KRT86, AMMECR1, PTAFR, DPEP3, P2RY2, SFTPA2, SLC26A6, CD34, DHX35, MPHOSPH6, TBCCD1, SFTPA1, TBC1D4, CTIF, TRIM10, H4C3, PCF11, ALDH3B1, BICD2, TRMT2B, POSTN, USP20, SPMAP2, SAC3D1, RAB11A, RGS16, DZANK1, TRAP1, NAT10, PHF8, LDHA, CSTF2, KIDINS220, DRG1, ATP8A2, SPATA31C2, FCHO1, HDAC4, PHIP, COL8A1, SUCO, RAB29, OR10H1, MSANTD2, CDY1B, NEURL1, KCNG2, ZNF695, RNASE2, NT5C1B-RDH14, HYAL1, APP, MYOM1, IST1, CLSTN1, IP6K1, TBXAS1, EGR3, PMF1, SLC27A5, CLDN3, AOC3, SMG5, DENND5B, ERI2, RPL23A, DYNC1I1, MC3R, PAK2, DELE1, LTBP1, DDB2, ZNF667, FOXD2, PCYT2, DESI2, VCP, ZSCAN18, MTNR1A, WWP1, SLC25A11, ZNF26, CLCN6, OPRM1, PPP2CA, BBC3, HGF, NXPE3, CYTH4, MRPS14, ADPGK, EPHX2, HTR3A, GREB1L, SIRT2, MEF2B, ODAM, ZNF551, OCEL1, USP27X, BRSK2, LHB, ODAD2, STRADA, CCNL1, SCNN1A, ATF1, FLT3, CRABP2, VSIG4, APOBR, ZFAND5, ZNF682, NOP2, BHLHE41, MLH1, METTL22, MTMR9, RIDA, FBXL2, MYZAP, ATP5F1C, SMARCC2, IMP4, FIG4, CCDC87, MYO18A, HIVEP1, ZNF235, H4C6, HRAS, PERP, SGSM2, SLC7A4, RHOD, DDX31, COL6A2, RPEL1, RPL27A, FAM86B1, SLC35D2, SMAGP, GJB5, ZNF280B, KPNA6, VASH2, CCDC57, C8orf44-SGK3, WARS2, LIPE, CREB3L2, BIK, SMCP, DDA1, RPL17-C18orf32, ADSS2, ZNF471, ENTPD1, LMAN2L, LMBRD1, ANGPT1, ZNF574, ECHS1, PACSIN2, ADSL, MATN4, PRTN3, HIVEP2, PDCD5, CTNND2, COX6A2, NHEJ1, MAMLD1, SLC19A1, STX7, BCL2L1, INTS14, DDIT3, METTL5, ACR, PTGER2, CTBP1, GK2, KLK10, CPN1, C6orf120, ARMH3, ERBIN, LRRC20, ARL2, ZNF33B, STAR, S100A4, SAMSN1, TNK1, RAB11FIP5, AGBL3, CLDN6, HCK, RIN2, PMF1-BGLAP, OSTF1, DNAJC8, CUZD1, PABPC1, IGL, SETDB1, SRGAP2C, ABR, ESRP2, JOSD1, HEXB, SLC22A7, WDR26, IL7, RECK, TNFAIP8L2-SCNM1, ACADL, PTEN, TRIM39, ITPR2, CCNC, INSR, SLC23A3, HOMER3, SUPT3H, FXYD2, ELOB, TLX2, NDN, SUPT20H, PRIM2, ESPL1, TSC22D2, TPM2, IL18R1, MPO, KRT6C, MRPL16, PTPRN, FABP3, ALPP, CLCN7, HNF1B, IGFBP3, ADAM11, SLC22A8, MPPE1, YIPF4, CYTH1, MYLIP, ECH1, LRRN3, SGPL1, COX10, H4C7, SLC17A3, PPT2, NUP107, FOXF2, DPF1, DND1, BMP10, DNAJC2, SIGLEC7, RRAS, KIF24, DDX54, SPTLC1, ERICH1, ADORA3, SLC7A7, CCT5, IZUMO4, PLEKHA1, H4C11, TTI2, INKA2, FAM174B, ABCC6, ITGAL, OAZ1, TRRAP, C4B, ZEB2, LETM1, KBTBD2, RPL12, PDGFRL, TOB1, NRF1, FBP2, SSTR2, MECR, AGAP6, SLC7A2, NUBPL, COX20, NUP85, NPIPB15, GABRG2, PRRG2, THOC2, THSD7A, ARMCX3, DDX1, MGAT2, ADRB1, MICU1, POLG, NDUFB1, TYRO3, CHST3, BCL10, PLEKHM1, FAM90A1, SAA4, TTC13, UNC45A, HIF3A, GDF1, H2AC4, CMC4, WASHC2C, CSH1, TRIOBP, PCOLCE, MTCL2, ZDHHC7, NF2, NOS1, CNDP2, RGS3, CAMP, SLC22A3, PAK1, HLA-DPB1, ZKSCAN8, RBM17, EIF3D, SYN3, FGF23, FHOD3, FGF8, DNAH7, EGFR, PGLYRP1, BDH1, EZH1, ABCB7, GPR12, PDIA4, NNMT, OPCML, H2AC14, DIO1, RPS2, EGFL7, PCNX1, ABO, OXA1L, BCAP29, ZNF292, NDUFAF1, CD68, KMO, ANP32D, ZBTB16, SEMA4G, GLO1, HLX, NOP56, MTUS1, CABP1, KAT8, NEUROD6, NPY, IMMT, ASB6, ITPKB, C4A, MIA3, RIPOR2, WFDC8, DLST, SLC1A3, PNN, TCL1A, MYD88, NUP50, MAST1, GAL3ST1, KPNB1, B4GALT5, NXF1, GNAQ, ACTL8, GCN1, SNX5, RBMXL2, MGRN1, TSPYL1, PARD6A, SQLE, HNRNPUL1, HLA-DRA, DOK1, HOMER1, SYK, IREB2, TRIM31, PPM1G, LMAN1L, PSMA1, CENPN, C1orf174, ZNF195, SEC61B, FOXE1, SLC6A5, CCSER2, ALDH1B1, UTP14C, PIGG, ADGRL1, ACTR1A, TTC27, ORC5, TPM4, WRAP53, SELENOT, ZNF391, PSORS1C1, KCNJ2, SNCB, KCNJ9, POMP, ZC3H15, ZFC3H1, PTGDR2, DYNLRB1, STARD5, NPC2, CYP2J2, POP5, ATP6V1A, ARHGAP25, RPL37, SMARCD2, CKMT2, BPY2, FOSL2, ATG16L1, RAB5C, ENO3, CT55, HCRTR1, GCHFR, CNIH4, HTR1D, TNFRSF14, DES, MDFI, AZI2, MAP2, EDA, RP2, SNX1, RAB40C, GPR31, GPR3, EEF1B2, TNNC1, TRIM66, MRPL48, QRICH1, CDKN2A, LOC728392, USP9X, MAP3K12, UGDH, ITPA, SRSF7, TSPYL2, RPL17, TRIM28, TICAM1, DPP8, CCNB1IP1, CEBPA, GUSB, SNX6, NKX3-1, RBM38, EIF3L, GH1, KYAT1, NUPR1, WNT1, ALAS1, KRT32, HDGFL3, ATP2B2, EXD3, RESF1, BCAT1, TMOD2, PTPN1, IL12A, TLE5, TOX4, OSBPL8, UBE2D1, SSR4, CA5B, RAB28, CSH2, USP15, LPO, SOX14, GRIP2, EPN3, RNF24, BORCS8-MEF2B, POU3F3, ATP1B4, GPR183, BEND5, RAB5B, DNAJB14, FOXC2, ZDHHC11B, NDUFA7, CES2, SRP9, STK3, CYP4F12, CCDC33, MITF, PPIF, PTPRR, ZNF787, EPS8L3, OSGEP, DVL1, USP14, PURA, FAM89B, CYTIP, ZNF696, FAM47E, IER2, CLEC3B, RPL23, HDAC5, CHD1L, SPRYD7, ATP2A1, CCDC47, LEF1, COQ9, DDIT4, STRA6, CBR3, CHMP7, GPR171, PDCD11, SRSF5, ASTE1, GBF1, TULP1, HEG1, UNG, IARS1, CACNA2D1, NPBWR2, CACNG2, AFTPH, HLA-DMB, AP2B1, MED15, UTP6, TXLNA, CORO2B, CD1D, CEND1, ELANE, SEC23A, KRIT1, MPV17, URI1, SIL1, TBXA2R, DEFA4, NEMP1, STRN3, ALOX12B, TNFRSF8, SIX1, ENTPD2, TRIM9, CYP17A1, PTMA, LGMN, IDUA, EEF2KMT, TSPAN9, CAP1, INTS1, CD83, EIF5, MMP3, GNGT1, FOXD4, KIZ, CTSV, PGAP6, MT1E, MAN1B1, ADAM15, WDR83OS, TCP11L1, MMP28, YTHDF2, CCL24, RHBDD3, PLA2G2D, FBXO9, NIF3L1, HMOX1, IL1R2, FPGT-TNNI3K, CLK2, OXSM, OGFOD3, ITIH4, COL17A1, ZFPL1, CHRNB3, CRELD2, NIT1, PPIL6, SPDYE2, MAP1LC3B, PMS2, CPEB3, ANKHD1, IFNA10, H3C1, ALPG, TRIL, PAFAH1B2, MYO9A, WNT10B, KLHL4, ARMC8, UBE2E1, HCLS1, AGAP9, OSBPL1A, MAGT1, PTPRE, PSMC3IP, PHACTR1, NDUFA10, R3HDM4, CPAP, DDX6, PHF10, ZNF274, CDY2A, C1D, GOLPH3, ATP5F1A, FASTKD1, KLC1, GMEB1, SETD4, MDC1, CTSS, KLF2, COL18A1, DENND2D, C6, TACC2, TTF2, H4C16, SLC28A2, HELLS, TAOK3, CA4, SLC25A20, MGAT4B, NBEAL2, ZBTB1, UBE2J1, SAR1B, TMC5, CRIPTO3, EIF3K, OPHN1, GCM1, ESYT1, SOX15, FMOD, INTS5, TMUB2, TDRD12, CANT1, TRPM6, RGSL1, STEAP3, SMARCA2, SLC25A37, MMP13, NUBP2, ZNF221, ALKBH1, UBTD1, RPLP0, IRS4, ARG1, KDM6B, BTN3A1, COL9A1, DDX19B, BBIP1, FABP4, KRT15, MMP23B, PHACTR4, OR1E2, CHCHD7, ZBED2, OAT, POLB, MINAR1, ITGB3BP, COBLL1, RRAGD, UBA3, KLHL25, IPO9, ZNF85, ACTN2, SRGAP2, GOLIM4, FGL2, PIM1, ST8SIA2, FCAR, RARRES2, GLB1L2, DCLRE1A, BAZ2A, MINDY3, BACH2, KCNE4, CIB1, SARS2, MEPCE, HIPK1, SRP72, RPL27, ANXA2, FRS2, SLC49A3, CTDSP1, ZNF24, PSMD1, PKLR, TUBGCP2, REPS2, IRAG2, ALOX15B, AKR1A1, KCNC1, HNRNPH3, FLNC, RPL30, YIPF5, DKK2, EWSR1, MPP1, CTAGE8, EXOSC9, SET, AHSG, KCNK10, DGLUCY, ACY1, PLCB3, TP63, GABPA, TNKS2, BCL7B, VRK2, FAM222B, ST6GALNAC2, RIPK2, TNNI1, ABCC10, GCOM1, MAP2K3, APEX1, IL13RA2, TFEB, SLC2A10, COL15A1, MTHFD1, NECAP1, HSPA9, DHX16, METTL16, ALOX5, TFF1, SUCLG1, NEDD8, RPL3, ZKSCAN5, CDK5RAP1, TAF4B, PDE1A, BAG4, RUFY2, RRP1B, SRD5A1, SPRING1, GUCY2C, SOAT2, HSPA14, CLCA1, FZD9, PDE8A, SDHA, KRABD4, FGR, RS1, SGK3, ADORA1, NCOA2, GPR37L1, DGCR2, CCT4, SERPINB6, TNFSF11, RETREG2, STAU2, NKAIN1, ZNF318, TRIM33, ZNF536, CEP170B, SLC37A1, SFXN3, KCNN3, LTBP4, FAM110D, COL5A3, ACAN, PLEC, GABRQ, EIF3E, FH, METTL17, DUSP10, LPCAT3, MYH13, LIMK2, MAGEA10, NFKBIB, AJAP1, ATP5PF, KCTD17, SOAT1, TSPYL5, TJP3, PRKDC, TMEM120B, DNAJC22, BSN, CTNNAL1, NUDT6, TEK, HTR7, THRA, H3C8, HAS1, KDELR2, C14orf93, HARS1, CNTFR, HIGD1B, PCNT, PLEK, PLEKHH3, PTX3, SIM1, KIR2DS3, S100A8, XAF1, FSTL4, VPS35, CTSD, FXYD6-FXYD2, C1QTNF1, STARD7, SPIN2A, FBLN1, RPL19, C18orf32, CNNM3, TENT5A, TBC1D8, NPTX1, GGNBP2, CCRL2, NUMB, BAHD1, PTGES2, MKKS, KDM2A, C10orf95, PLXNA2, NAP1L2, FXN, ROBO3, STBD1, SCMH1, CALM3, IVD, RPL28, ACTC1, PDGFRB, SMC1A, PRH2, HRH2, MATN1, IKZF1, NPRL2, FAM153A, INPP5B, ATP5PD, ACAP2, P2RX5, PHKG1, RUVBL2, ATP6V1E1, AK4, PHF20, PHLDA3, NME8, MSN, CCL18, MAN2A2, EPS15L1, LILRA5, POMT1, ROR1, TNFSF8, SKAP1, CDH4, P3H2, DNAH17, IFT57, ADIPOQ, ALG11, PRKACA, ZNF230, TMEM50B, EMP3, SLC25A14, ZDHHC6, RASA4, H4C4, ARID5A, EEF1G, LMBR1L, DHX38, SNRPB2, DCLRE1C, HEBP1, RBM12B, MT1G, DCTN1, BTNL2, NFIB, EDA2R, EPB41L4A, RNF114, P2RY10, CDX2, ZSCAN31, TOR1AIP2, SLC41A3, ZNF785, TMEM51, PRH1, S100A9, CA5A, CADM1, CRYGA, AKAP8, APOLD1, VPS37C, CBR1, ZNF718, RPL15, FTO, CRNN, QTRT1, JUN, TTC1, RPL4, LANCL2, EGFL8, ATRAID, MAP3K5, CRISP3, CASC3, DEPDC5, ALPK3, MTERF1, TMEM208, PMP22, LARS2, AVP, NRCAM, KRT24, EMG1, SREK1IP1, MXD4, CD1E, RFC5, SEC31B, NRP2, TNFRSF21, KANK2, H1-3, SST, DICER1, PARP8, NACC2, TMX2, GNS, ZNF589, PPP6C, DAPK3, CCDC22, TYW1, SARAF, SOCS3, KREMEN2, TLE4, RBP1, TMEM230, RNF216, MAN2A1, NFIC, TBC1D2, TOE1, NALF2, ADAMTS5, RASIP1, MRPS22, PLEKHF2, SNTA1, CPNE7, NES, INTS6, RPL39, DAP3, PCYOX1L, CNTNAP2, RPS6KA2, TSR2, KCNMB3, RAD54L2, A4GALT, ANKRD2, MSMB, PCDH12, CSRNP3, FAM163A, MIPEP, BEGAIN, ADA, PPP1R14B, CDY1, CA10, HOXB6, RBM39, NUDT13, CHD8, COA1, GGPS1, GTF3A, KYNU, ANKRD49, SLC30A1, CNTN5, STK10, HIRA, MPZ, AMBP, H2BC17, ANKRD53, ITGB2, TCN2, DAB1, CFTR, H4C8, HCN2, NENF, KCNA3, OLR1, FZR1, GRIK4, CEL, ZNF768, PCSK1N, RUNX2, TNIP1, INTS3, MFAP1, OR1E1, INPP1, EDN3, TSPY4, LDOC1, JMJD7, C4B_2, DGUOK, CYP2W1, STAB2, PITPNB, CXCL1, METTL4, PEX26, TBC1D10B, CAPZA1, CLDN4, DHRS3, PRDM12, CDSN, PDE3A, RPE65, P2RY1, CTRL, EPCAM, VCPIP1, PNRC1, CLXN, H1-4, TIAL1, TGFBR3, LOX, PSAT1, EGR2, BIRC7, MFSD6, MYO1E, PPIG, ACYP2, N4BP2L1, TNIP3, TNNT3, PPP1R2C, TMEM161A, TNPO3, STEEP1, ILF3, SH2B2, SENP5, SRR, NOP16, POGLUT1, KIR2DS5, H2AC8, EBLN2, SLC22A1, FLVCR2, TMEM126B, ZNF91, FABP6, OGT, TCAP, ZZEF1, AGFG1, ATXN7, MEGF6, NOL12, PANK3, GDF15, DMTF1, KIF13B, PDPK1, GRIN2A, OGFRL1, LYVE1, FAM47E-STBD1, LRRC47, LECT2, ZNF670, SPN, CEBPE, ANAPC2, VPS39, BTAF1, RAB33B, TM9SF2, CCDC51, RSRP1, NIT2, PTPRN2, MTIF2, CCDC85C, FCGR2C, HOXB13, POU4F2, CBX5, HAMP, PSG5, RAB11FIP1, NOCT, CTSO, ZNF3, ORC3, OTOF, NVL, CKB, SUPV3L1, AGAP4, NUCKS1, CD24, RNF38, EFNB2, CALM1, JTB, TTC3, GJD2, CD180, TAS2R1, MAP6D1, EIF4A2, PRRX2, NFKB1, ADAM29, LYN, CDK2, SIGMAR1, SH3GLB1, SRGAP2B, UBTF, CTPS1, AMDHD2, DET1, P2RX2, H3C4, RASA4B, SLC61A1, CCL8, ITGA3, DNAJC4, FZD2, CD48, MAP4, CRYBB3, HIKESHI, NAXD, PDX1, ORM2, SP4, SDR39U1, KLHL12, ATP5MF-PTCD1
Column: 12920_2025_2205_MOESM5_ESM.xlsx-GSE56815_limma_diff-Table_S2_Differentially_expressed_genes_in_GSE56815_dataset

Paper: PMC12403493
